Paper: PMC8825721
Gene lists read by software from the paper's tables and supplementary files (Rummagene). Names were converted to human gene symbols, whatever the organism studied; row order is not kept.

Column: FSN3-10-564-s001.docx-0-Gene
Caption: IL‐1β groups. The primers of proinflammatory cytokines and ten DEGs are shown in Table **S1**  App S1  Click here for additional data file
Genes (10): AKT1 CCL11 CCL2 CXCL2 HDAC7 IL11 MMP10 NFKB1 STAT1 VIM
